Source: Rummagene, which extracts columns of genes from supplementary tables. Genes are given as human symbols even where the study used another organism, and not in the table's order.

Genes (1782): A1CF, AADAC, AARS1, ABAT, ABCB1, ABCC2, ABCF1, ABL1, ABLIM1, ABLIM3, ACAA1, ACAA2, ACAD9, ACADVL, ACAT1, ACO1, ACO2, ACOT7, ACOX1, ACP1, ACSL1, ACSL4, ACSM2B, ACSS2, ACTG1, ACTR1A, ADD1, ADH1B, ADH4, ADH5, ADI1, ADIPOR2, ADNP, ADRM1, AFDN, AFF4, AFG3L2, AFTPH, AGFG1, AGGF1, AGL, AGMAT, AGPAT3, AGT, AGXT, AHCYL1, AHSA1, AHSG, AIFM2, AIG1, AIMP2, AJUBA, AK2, AK3, AKAP11, AKR1A1, AKR1B10, AKR1C1, AKR1C2, AKR1C3, AKR1C4, AKR7A3, ALAD, ALAS1, ALB, ALDH1A1, ALDH1B1, ALDH1L1, ALDH3A2, ALDH9A1, ALDOB, ALG2, AMBP, AMD1, AMFR, ANAPC13, ANGPTL8, ANKLE2, ANKRD1, ANPEP, ANXA11, ANXA2, ANXA4, ANXA5, ANXA7, AOX1, AP1G1, AP1M1, AP3D1, APC, APCS, APEX1, APLP2, APMAP, APOA1, APOA2, APOA5, APOB, APOC1, APOC3, APOH, APOL2, APPL1, AQP9, AR, ARCN1, ARF1, ARF4, ARFGAP3, ARFGEF2, ARG1, ARHGAP29, ARHGAP35, ARHGAP5, ARHGEF12, ARID1A, ARL1, ARL2BP, ARL5B, ARL6IP5, ARLN, ARMC6, ARPC1A, ARPC1B, ARPC2, ARPC5, ARPC5L, ARPP19, ARRDC4, ASB13, ASCC2, ASCC3, ASGR2, ASH1L, ASL, ASXL2, ATE1, ATF3, ATF4, ATF5, ATF6, ATF7, ATG13, ATG3, ATIC, ATP11B, ATP5F1A, ATP5F1B, ATP5F1C, ATP5IF1, ATP5MC1, ATP5MC3, ATP5ME, ATP5PO, ATP6V0B, ATP6V0E1, ATP6V1A, ATP6V1B2, ATP6V1D, ATP6V1E1, ATP6V1G1, ATRX, ATXN2, AURKAIP1, AZGP1, AZIN1, B2M, B4GALT1, BAAT, BACH1, BAG1, BAG2, BAG3, BAIAP2L1, BAZ1A, BAZ1B, BAZ2B, BCKDK, BDP1, BEND7, BEST1, BEX3, BHMT, BHMT2, BIN1, BIRC2, BIRC6, BLTP2, BLTP3A, BLTP3B, BLVRB, BMAL1, BMP2, BMP2K, BOD1L1, BPHL, BRAP, BRD2, BRD3, BRK1, BSDC1, BTG1, BUB3, BUD23, BUD31, C11orf24, C14orf119, C19orf12, C1S, C1orf115, C1orf122, C1orf35, C3, C3orf85, C4BPB, C6orf120, C8A, C8G, C8orf33, C9orf78, CA12, CA2, CAB39, CACUL1, CALCOCO2, CALD1, CALM1, CALM2, CALR, CALU, CAMK2D, CAMKK2, CAMSAP2, CAND1, CANX, CAPN1, CAPN2, CAPNS1, CAPRIN1, CARMIL1, CARS1, CASP7, CAST, CAT, CAV1, CBR1, CBR4, CBS, CBX5, CC2D1B, CCDC107, CCDC127, CCDC137, CCDC198, CCDC6, CCDC82, CCN1, CCND1, CCNI, CCSER2, CCT3, CCT4, CCT5, CCT6A, CD164, CD46, CD59, CD63, CD81, CDC123, CDC14B, CDC16, CDC37, CDC42BPA, CDC42BPB, CDC50A, CDC5L, CDC73, CDIPT, CDK12, CDKN1A, CDO1, CDR2, CDV3, CEBPZ, CENPB, CEP57, CERS2, CERT1, CES1, CES2, CFH, CFI, CFL2, CHCHD1, CHCHD10, CHD1, CHD2, CHD4, CHD7, CHD8, CHD9, CHDH, CHMP2A, CHMP2B, CHMP4B, CHPT1, CIAO1, CIAO2A, CIDEB, CKAP4, CLINT1, CLIP1, CLMN, CLPX, CLTA, CLTC, CLU, CLUH, CMBL, CMPK1, CNDP2, CNIH1, CNIH4, CNKSR3, CNN3, COA3, COA6, COA7, COASY, COBL, COBLL1, COMMD4, COMMD7, COPS5, COPS6, COPZ1, CORO1C, COX4I1, COX5B, COX6B1, COX6C, COX7A2, COX7B, COXFA4, CP, CPN2, CPNE3, CPS1, CPSF2, CPSF6, CPT2, CPTP, CREB3, CREB5, CREBBP, CRK, CRYL1, CRYZ, CS, CSDE1, CSE1L, CSNK1D, CSNK2A2, CSRP1, CSTB, CTBP1, CTCF, CTNNA1, CTNNB1, CTPS1, CTR9, CTSA, CTSB, CTSD, CTSZ, CUL4A, CYB5A, CYB5R3, CYC1, CYP1A2, CYP2B6, CYP2C8, CYP2C9, CYP2E1, CYP3A4, DAB1, DAD1, DAP, DAP3, DAPK3, DARS1, DAXX, DBI, DBNDD1, DCAF12, DCAF5, DCTN2, DCXR, DDB1, DDI2, DDX18, DDX21, DDX24, DDX3X, DDX3Y, DDX41, DDX5, DDX54, DDX56, DDX6, DECR1, DECR2, DEFB1, DENND11, DENND4C, DENND5A, DENND5B, DEPP1, DERL1, DESI1, DHCR24, DHRS3, DHX36, DIAPH1, DICER1, DIO1, DKC1, DLAT, DMAC2, DNAJB1, DNAJB2, DNAJC11, DNAJC3, DNPH1, DPH3, DPM1, DPP4, DPYS, DR1, DSP, DST, DUS1L, DUSP1, DUSP16, DUSP3, DUSP6, DYNC1H1, DYNLL1, DYNLL2, DYNLRB1, DYNLT1, DYNLT3, DYRK4, EBP, ECH1, ECHDC1, ECHDC2, ECHDC3, ECHS1, ECI1, ECI2, ECPAS, ECSIT, EEF1D, EFCAB14, EFR3A, EGLN1, EGR1, EHBP1, EHD1, EHHADH, EI24, EIF1, EIF2AK1, EIF2B2, EIF2B4, EIF2S1, EIF3A, EIF3G, EIF3H, EIF3I, EIF3J, EIF3K, EIF4A3, EIF4EBP2, EIF4G1, EIF4G2, EIF4H, EIF5, EIF5B, EIF6, ELAVL1, ELL2, ELOA, ELOB, ELOVL5, EMC3, EMG1, ENO1, ENSA, ENTPD5, ENTR1, EP300, EPAS1, EPB41L5, EPDR1, EPRS1, EPS8, ERBIN, ERGIC1, ERLIN1, ERP29, ERRFI1, ETF1, ETFA, ETNPPL, EWSR1, EXOC5, EXOC6, F10, F2, F9, FABP1, FADD, FADS1, FAF2, FAHD1, FAM107B, FAM114A1, FAM168B, FAM177A1, FAM50B, FAM8A1, FARP1, FASTKD5, FAT1, FBXL4, FBXO28, FBXO6, FBXW2, FBXW5, FECH, FEM1C, FERMT2, FGA, FGB, FGD4, FGG, FGGY, FGL1, FILIP1L, FIS1, FKBP4, FKBP5, FLAD1, FLII, FLOT1, FLRT3, FNBP1L, FNDC3B, FNDC4, FNIP1, FNIP2, FOS, FOXP1, FTCD, FTH1, FTL, FTSJ3, FUBP1, FUCA2, FUOM, FXR1, FYCO1, FYRD1, G3BP1, G3BP2, GABARAPL1, GABARAPL2, GADD45A, GADD45B, GAK, GALK1, GALNT2, GALT, GAMT, GAPDH, GARS1, GATAD2B, GATD3, GATM, GBA3, GC, GCC2, GCLC, GCLM, GDE1, GDF15, GDI2, GFM2, GGPS1, GHITM, GIGYF2, GJB1, GLO1, GLRX, GLRX2, GLRX5, GLUD1, GLUL, GLYAT, GLYR1, GMPR2, GNA13, GNAI3, GNAS, GNB1, GNG5, GNL3, GOLGA2, GOLGA3, GOLGA4, GOLGA7, GOLIM4, GOLPH3, GOPC, GORASP2, GOT1, GPAM, GPATCH4, GPD1, GPX1, GPX3, GPX4, GRB2, GRHPR, GRPEL1, GRSF1, GSK3B, GSN, GSPT1, GSTA2, GSTK1, GSTZ1, GTF2F1, GTF3A, GTF3C5, GTPBP4, GUCD1, GUK1, GXYLT1, H1-0, H1-2, H2AC6, H2AJ, H2AZ2, H3-3B, H6PD, HAAO, HABP2, HACD2, HACL1, HADHA, HADHB, HAGH, HAL, HAO1, HAO2, HARS1, HDAC6, HDGF, HDHD3, HDLBP, HECTD1, HERPUD1, HERPUD2, HEXIM1, HGD, HIBCH, HIGD1A, HIGD2A, HINT1, HINT2, HIPK1, HIPK2, HIPK3, HJV, HLA-A, HLA-B, HMGCL, HMGCS1, HMGCS2, HMOX2, HNF4A, HNRNPDL, HNRNPF, HNRNPH3, HNRNPM, HNRNPU, HOOK3, HP, HP1BP3, HPD, HPS5, HPX, HRG, HS1BP3, HSBP1, HSCB, HSD17B10, HSD17B11, HSD17B12, HSD17B4, HSD17B6, HSD3B7, HSP90AA1, HSP90AB1, HSP90B1, HSPA1A, HSPA4, HSPA5, HSPA8, HSPD1, HTATIP2, HTATSF1, HTT, HUWE1, HYAL1, HYCC1, IARS1, IARS2, ICE1, ID2, IDH1, IDI1, IFIT1, IFITM3, IFRD2, IGFBP4, IL6R, IL6ST, ILF2, ILRUN, IMMT, IMP4, IMPDH2, INF2, INSIG1, INSR, INTS6, IPO5, IPO7, IRAK1, IREB2, IRF2BP2, IRGQ, ISG20, ISG20L2, IST1, ITGAV, ITIH2, ITM2B, ITPK1, ITPR2, ITPRID2, ITSN2, IWS1, JADE1, JMJD6, JMY, JPT2, JUN, KANK1, KAT14, KCTD20, KDELR2, KDM4A, KEAP1, KHDRBS1, KHK, KHSRP, KIAA0319L, KIAA1217, KIAA1671, KIF13B, KIF1C, KIF21A, KIF3A, KIF3B, KIF5B, KLF6, KLF9, KLHL21, KLHL42, KMT2A, KMT2C, KMT2E, KNG1, KPNA3, KPNA6, KPNB1, KRAS, KRT18, KTN1, LACTB, LAMP1, LAMP2, LAMTOR1, LAMTOR5, LANCL1, LAPTM4A, LARP1, LASP1, LDHA, LDLR, LEO1, LEPR, LEPROT, LETM1, LGALS1, LGALS4, LGR4, LHFPL2, LMAN1, LMAN2, LNPK, LONP1, LONP2, LPGAT1, LPIN2, LPP, LRG1, LRRC58, LSG1, LSM10, LSM3, LSM4, LSS, LTAP1, LTBR, LURAP1L, LYAR, LYSMD3, LZTR1, MACF1, MACROH2A1, MAGI3, MALSU1, MAN1A1, MAN1A2, MAOA, MAP3K13, MAP4, MAP4K4, MAPK1, MAPK14, MAPK1IP1L, MAPKAP1, MAPKAPK2, MARCHF8, MARF1, MARK3, MARVELD2, MAST2, MAT1A, MBD1, MBNL2, MBP, MBTPS1, MCFD2, MDH1, MDH2, ME1, MED1, MED10, MED13L, MED29, MED8, MED9, MEPCE, MFAP3L, MFF, MFN2, MGAT4B, MGLL, MGMT, MGST1, MGST3, MICOS13, MICU1, MIEF1, MIEN1, MIMS2, MISP3, MLEC, MLF2, MLH3, MLXIPL, MOCOS, MOGAT2, MON1B, MPC2, MPHOSPH8, MPP1, MPST, MPZL1, MRFAP1, MRNIP, MRPL13, MRPL16, MRPL19, MRPL22, MRPL24, MRPL27, MRPL28, MRPL34, MRPL37, MRPL4, MRPL44, MRPL51, MRPL58, MRPS10, MRPS12, MRPS18A, MRPS23, MRPS26, MRPS30, MRPS33, MRPS35, MRPS5, MSL1, MSMO1, MSRA, MSRB1, MSRB2, MT1G, MTA2, MTAP, MTCH1, MTCH2, MTDH, MTF1, MTFR1L, MTHFD1, MTIF2, MTIF3, MTMR6, MTOR, MTPN, MTTP, MTUS1, MVP, MXD4, MXI1, MYC, MYCBP2, MYH14, MYH9, MYL6, MYO1B, MYO1C, NAA20, NAA50, NACC2, NADK2, NAGS, NAP1L1, NAPG, NAPRT, NAV2, NAXE, NBEAL1, NCKAP1, NCOA1, NCOA2, NCOA3, NCOA7, NCOR1, NDFIP1, NDUFA12, NDUFA2, NDUFA8, NDUFAB1, NDUFAF3, NDUFB10, NDUFB2, NDUFB4, NDUFB6, NDUFB7, NDUFS1, NDUFS3, NDUFS4, NDUFS5, NDUFS6, NEDD4, NEDD4L, NEDD8, NEDD9, NEK6, NELFE, NFE2L1, NFKBIA, NHERF1, NIP7, NIPBL, NIPSNAP1, NMT1, NOC3L, NOL7, NOLC1, NOP10, NOP14, NOP2, NOSIP, NOTCH2, NQO2, NR0B2, NR1D2, NR1H4, NRAS, NSD1, NSD3, NSDHL, NSMF, NT5C2, NT5C3B, NUCB1, NUCLEOLIN, NUDT16, NUDT5, NUFIP2, NUPR1, OAF, OAZ1, OAZ2, OCIAD1, OCIAD2, OGFOD1, OLA1, ONECUT2, OPA1, OPN3, OPTN, ORMDL3, OSBP, OSBPL8, OSER1, OSGIN1, OSGIN2, OTC, OXA1L, P4HB, PABPC1, PABPC4, PACSIN2, PAFAH1B1, PAFAH1B2, PAH, PAIP2, PALS2, PAPSS2, PARK7, PARP1, PARVA, PCBD1, PCBP1, PCCB, PCGF6, PCMT1, PCNP, PCYOX1, PCYT1A, PDCD2, PDCD6, PDE8A, PDHA1, PDHB, PDIA6, PDLIM1, PDS5A, PDXDC1, PDZD8, PEBP1, PELO, PEPD, PERP, PEX6, PFDN2, PGD, PGK1, PGLS, PGM1, PGM3, PGPEP1, PGRMC1, PGRMC2, PHACTR2, PHB1, PHB2, PHC2, PHF23, PHLDA1, PHLDB2, PHPT1, PHRF1, PHYH, PIAS1, PID1, PIK3C2A, PIK3CB, PIK3R1, PINK1, PITPNA, PJA2, PKN2, PLCE1, PLEKHB2, PLEKHJ1, PLEKHM2, PLIN2, PLK2, PLRG1, PLS3, POGK, POLB, POLDIP2, POLR2H, POLR2I, POLR2L, POMP, PON1, PON2, POP5, POR, PPA1, PPA2, PPARA, PPIB, PPIL4, PPM1G, PPP1CB, PPP1R12A, PPP1R15A, PPP1R15B, PPP1R16A, PPP1R3B, PPP1R8, PPP2CA, PPP2CB, PPP2R2A, PPP2R5C, PPP2R5E, PPP3R1, PPP6R3, PPRC1, PRDX1, PRDX3, PRDX4, PRDX5, PRDX6, PREB, PRG4, PRKAA2, PRKAR1A, PROC, PRODH2, PROX1, PRPF38B, PRRC1, PRXL2A, PSAP, PSAT1, PSD3, PSMA3, PSMA4, PSMA5, PSMA7, PSMB1, PSMB2, PSMB4, PSMB5, PSMB6, PSMB7, PSMB8, PSMC2, PSMC3, PSMC4, PSMC5, PSMD1, PSMD12, PSMD14, PSMD2, PSMD4, PSMD8, PSME4, PSMF1, PSMG1, PTER, PTGR1, PTK2, PTP4A1, PTP4A2, PTPN11, PTPRA, PTS, PTTG1IP, PUF60, PUM2, PUS3, PWWP3A, PXDC1, PYGL, PYROXD1, PYURF, QDPR, QKI, QPRT, RAB10, RAB11FIP1, RAB14, RAB18, RAB1A, RAB22A, RAB32, RAB3B, RAB3GAP1, RAB5A, RAB8A, RAB8B, RABL3, RACK1, RAD21, RAD50, RAF1, RAI14, RALBP1, RALGPS2, RANBP2, RAP1A, RAP1GDS1, RAP2A, RAP2B, RAPGEF2, RAPH1, RASGEF1B, RASSF1, RASSF4, RB1CC1, RBCK1, RBM25, RBM27, RBM3, RBM47, RBM6, RBP4, RBP5, RC3H1, RC3H2, RCAN1, RCL1, RDX, REEP5, REPIN1, REST, RETSAT, REXO2, RFC1, RFFL, RGS14, RHOA, RHOB, RHOC, RHOD, RHOU, RIC8A, RIDA, RIF1, RITA1, RLIM, RMDN3, RND3, RNF10, RNF11, RNF141, RNF144B, RNF152, RNF19A, RNMT, RNPEPL1, ROCK2, RORA, RPL11, RPL18, RPL19, RPL30, RPL31, RPL35, RPL35A, RPL36, RPL37A, RPL8, RPLP1, RPLP2, RPN2, RPP25L, RPS11, RPS13, RPS14, RPS16, RPS19, RPS19BP1, RPS24, RPS3, RPS4X, RPS4Y1, RPS5, RPS6, RPS6KA3, RPSA, RRAGC, RRAGD, RRBP1, RTCB, RTKN, RTN4, RTRAF, RXRA, RYBP, S100A10, S100A16, SACK1G, SAE1, SAFB, SAMD4A, SAMM50, SAP18, SAR1A, SAR1B, SARAF, SAT1, SAT2, SBNO1, SCAF11, SCAF4, SCAND1, SCCPDH, SCOC, SCP2, SDC2, SDC4, SDHA, SDHB, SEC13, SEC16A, SEC31A, SECISBP2L, SELENOF, SELENOK, SELENOP, SELENOS, SENP5, SENP6, SEPHS2, SEPTIN11, SEPTIN9, SERF2, SERINC1, SERINC2, SERP1, SERPINA10, SERPINB1, SERPINC1, SERPINF2, SERPING1, SESTD1, SETD2, SETD3, SETD6, SETD7, SETX, SF3B1, SF3B5, SF3B6, SFMBT1, SFSWAP, SFXN1, SFXN5, SGK2, SH3BGRL3, SH3BP4, SH3D19, SH3GLB1, SHFL, SHMT1, SHOC2, SHROOM1, SHTN1, SIGIRR, SIGMAR1, SIKE1, SKP1, SLAIN2, SLC17A4, SLC20A1, SLC20A2, SLC22A1, SLC25A1, SLC25A10, SLC25A11, SLC25A13, SLC25A3, SLC25A46, SLC25A6, SLC2A2, SLC2A4RG, SLC31A2, SLC35A4, SLC35C1, SLC35D2, SLC35F6, SLC38A1, SLC38A2, SLC39A14, SLC39A9, SLC3A2, SLC40A1, SLC41A2, SLCO1B1, SLK, SLMAP, SLPI, SMARCA1, SMARCD2, SMG7, SMIM12, SMIM14, SMIM26, SNAP29, SND1, SNRK, SNRNP200, SNRPC, SNRPD3, SNTB1, SNU13, SNW1, SNX12, SNX2, SNX3, SOD1, SON, SORBS1, SORBS2, SOWAHC, SOX6, SP1, SPAG9, SPATS2L, SPCS1, SPR, SPRYD4, SPTBN1, SPTSSA, SQSTM1, SRA1, SRF, SRP14, SRP54, SRPRA, SRPRB, SRSF5, ST3GAL1, ST6GAL1, STAMBP, STARD7, STK25, STK38, STK4, STOM, STOML2, STRAP, STUB1, SUB1, SUCLG1, SUCO, SUDS3, SUGT1, SULT2A1, SUN2, SUPT16H, SURF1, SURF6, SUSD3, SYAP1, SYS1, SZRD1, TAB2, TAB3, TACC2, TAF10, TAF12, TAF13, TAF6, TAF7, TALDO1, TANK, TAOK1, TARDBP, TARS1, TASOR, TAT, TBC1D1, TBC1D16, TBC1D20, TBC1D22A, TBC1D9B, TBCB, TBL1X, TBL1XR1, TBX15, TCAIM, TCEA3, TCP1, TDO2, TERF2, TF, TFDP2, TFG, TGFBR2, TGM2, TGOLN2, THRAP3, THRB, THRSP, THUMPD1, TIMM13, TIMM17A, TIMMDC1, TIMP3, TIPE1, TJP2, TKFC, TKT, TLK1, TM4SF4, TM4SF5, TM7SF2, TM9SF3, TMBIM6, TMCO1, TMED10, TMED9, TMEM123, TMEM139, TMEM140, TMEM14C, TMEM176A, TMEM176B, TMEM205, TMEM223, TMEM245, TMEM259, TMEM33, TMEM37, TMEM59, TMF1, TMT1A, TMT1B, TMX2, TNFAIP1, TNFRSF12A, TNFRSF1A, TNIP1, TNKS2, TNPO3, TNRC6B, TOM1L1, TOMM34, TOMM40L, TOMM70, TOR1AIP2, TP53BP2, TP53I3, TP53INP1, TPD52L2, TPI1, TPM1, TPR, TPRG1L, TPT1, TRAK2, TRAM1, TRAPPC3, TRIAP1, TRIB1, TRIM14, TRIM24, TRIM25, TRIM26, TRIM27, TRIM33, TRIM44, TRIP11, TRIP12, TRIP6, TRNP1, TSC22D1, TSC22D2, TSG101, TSHZ2, TSKU, TSLIG3A, TSNAX, TSPAN4, TSPAN6, TSPO, TSR1, TST, TTC1, TTC17, TTC23, TTC38, TTC39C, TTL, TTLL12, TTPA, TTPAL, TTR, TUBA1C, TUBA4A, TUBB4B, TUBGCP2, TUFM, TUG1, TULP4, TUSC2, TUT1, TUT7, TXLNA, TXN, TXN2, TXNDC17, TXNDC9, TXNRD1, UAP1, UBA1, UBA5, UBA52, UBALD2, UBC, UBE2A, UBE2D2, UBE2G2, UBE2H, UBE2J1, UBE2K, UBE2N, UBE2Q1, UBE2R2, UBE2V2, UBE3A, UBE3B, UBP1, UBQLN1, UBR5, UBTF, UBXN4, UBXN6, UFC1, UFL1, UGP2, UGT2B15, UGT2B4, UGT2B7, UHMK1, UPB1, UPF1, UQCC2, UQCC3, UQCR10, UQCR11, UQCRB, UQCRC1, UQCRC2, UQCRH, UQCRQ, URGCP, UROD, USF3, USO1, USP12, USP14, USP16, USP22, USP36, USP38, USP4, USP40, USP47, USP53, USP7, USP9X, UTP3, UXT, VAMP3, VAMP5, VAMP7, VAMP8, VAPB, VAT1, VCL, VCP, VDAC1, VEZF1, VKORC1, VNN1, VPS25, VPS26A, VPS26C, VPS28, VPS53, VSIG10, VTA1, VTI1B, WAPL, WASF2, WASHC4, WASL, WBP2, WDFY1, WDR13, WDR26, WDR43, WDR45B, WDR6, WDR82, WEE1, WNK1, XBP1, XPC, XPO1, XRCC5, YARS1, YIPF5, YTHDC2, YTHDF3, YWHAB, YWHAE, YY1, ZBTB10, ZBTB38, ZBTB43, ZBTB44, ZC3H7A, ZCCHC17, ZCRB1, ZDHHC3, ZDHHC4, ZFC3H1, ZFP36L1, ZFR, ZHX1, ZKSCAN1, ZMAT3, ZMYM2, ZNF106, ZNF121, ZNF148, ZNF24, ZNF260, ZNF274, ZNF281, ZNF451, ZNF480, ZNF544, ZNF622, ZNF644, ZNF652, ZNF770, ZPR1, ZRANB2
Column: NIHMS2083125-supplement-Table_S5.xls-Infected_vs_NonInfected_d11-GeneID

Genes (1784): A1CF, AADAC, AARS1, ABAT, ABCB1, ABCC2, ABCF1, ABL1, ABLIM1, ABLIM3, ACAA1, ACAA2, ACAD9, ACADVL, ACAT1, ACO1, ACO2, ACOT7, ACOX1, ACP1, ACSL1, ACSL4, ACSM2B, ACSS2, ACTG1, ACTR1A, ADD1, ADH1B, ADH4, ADH5, ADI1, ADIPOR2, ADNP, ADRM1, AFDN, AFF4, AFG3L2, AFTPH, AGFG1, AGGF1, AGL, AGMAT, AGPAT3, AGT, AGXT, AHCYL1, AHSA1, AHSG, AIFM2, AIG1, AIMP2, AJUBA, AK2, AK3, AKAP11, AKR1A1, AKR1B10, AKR1C1, AKR1C2, AKR1C3, AKR1C4, AKR7A3, ALAD, ALAS1, ALB, ALDH1A1, ALDH1B1, ALDH1L1, ALDH3A2, ALDH9A1, ALDOB, ALG2, AMBP, AMD1, AMFR, ANAPC13, ANGPTL8, ANKLE2, ANKRD1, ANPEP, ANXA11, ANXA2, ANXA4, ANXA5, ANXA7, AOX1, AP1G1, AP1M1, AP3D1, APC, APCS, APEX1, APLP2, APMAP, APOA1, APOA2, APOA5, APOB, APOC1, APOC3, APOH, APOL2, APPL1, AQP9, AR, ARCN1, ARF1, ARF4, ARFGAP3, ARFGEF2, ARG1, ARHGAP29, ARHGAP35, ARHGAP5, ARHGEF12, ARID1A, ARL1, ARL2BP, ARL5B, ARL6IP5, ARLN, ARMC6, ARPC1A, ARPC1B, ARPC2, ARPC5, ARPC5L, ARPP19, ARRDC4, ASB13, ASCC2, ASCC3, ASGR2, ASH1L, ASL, ASXL2, ATE1, ATF3, ATF4, ATF5, ATF6, ATF7, ATG13, ATG3, ATIC, ATP11B, ATP5F1A, ATP5F1B, ATP5F1C, ATP5IF1, ATP5MC1, ATP5MC3, ATP5ME, ATP5PO, ATP6V0B, ATP6V0E1, ATP6V1A, ATP6V1B2, ATP6V1D, ATP6V1E1, ATP6V1G1, ATRX, ATXN2, AURKAIP1, AZGP1, AZIN1, B2M, B4GALT1, BAAT, BACH1, BAG1, BAG2, BAG3, BAIAP2L1, BAZ1A, BAZ1B, BAZ2B, BCKDK, BDP1, BEND7, BEST1, BEX3, BHMT, BHMT2, BIN1, BIRC2, BIRC6, BLTP2, BLTP3A, BLTP3B, BLVRB, BMAL1, BMP2, BMP2K, BOD1L1, BPHL, BRAP, BRD2, BRD3, BRK1, BSDC1, BTG1, BUB3, BUD23, BUD31, C11orf24, C14orf119, C19orf12, C1S, C1orf115, C1orf122, C1orf35, C3, C4BPB, C6orf120, C8A, C8G, C8orf33, C9orf78, CA12, CA2, CAB39, CACUL1, CALCOCO2, CALD1, CALM1, CALM2, CALR, CALU, CAMK2D, CAMKK2, CAMSAP2, CAND1, CANX, CAPN1, CAPN2, CAPNS1, CAPRIN1, CARMIL1, CARS1, CASP7, CAST, CAT, CAV1, CBR1, CBR4, CBS, CBX5, CC2D1B, CCDC107, CCDC127, CCDC137, CCDC198, CCDC6, CCDC82, CCN1, CCND1, CCNI, CCSER2, CCT3, CCT4, CCT5, CCT6A, CD164, CD46, CD59, CD63, CD81, CDC123, CDC14B, CDC16, CDC37, CDC42BPA, CDC42BPB, CDC50A, CDC5L, CDC73, CDIPT, CDK12, CDKN1A, CDO1, CDR2, CDV3, CEBPZ, CENPB, CEP57, CERS2, CERT1, CES1, CES2, CFH, CFI, CFL2, CHCHD1, CHCHD10, CHD1, CHD2, CHD4, CHD7, CHD8, CHD9, CHDH, CHMP2A, CHMP2B, CHMP4B, CHPT1, CIAO1, CIAO2A, CIDEB, CISD3, CKAP4, CLINT1, CLIP1, CLMN, CLPX, CLTA, CLTC, CLU, CLUH, CMBL, CMPK1, CNDP2, CNIH1, CNIH4, CNKSR3, CNN3, COA3, COA6, COA7, COASY, COBL, COBLL1, COMMD4, COMMD7, COPS5, COPS6, COPZ1, CORO1C, COX4I1, COX5B, COX6B1, COX6C, COX7A2, COX7B, COXFA4, CP, CPN2, CPNE3, CPS1, CPSF2, CPSF6, CPT2, CPTP, CREB3, CREB5, CREBBP, CRK, CRYL1, CRYZ, CS, CSDE1, CSE1L, CSNK1D, CSNK2A2, CSRP1, CSTB, CTBP1, CTCF, CTNNA1, CTNNB1, CTPS1, CTR9, CTSA, CTSB, CTSD, CTSZ, CUL4A, CYB5A, CYB5R3, CYC1, CYP1A2, CYP2B6, CYP2C8, CYP2C9, CYP2E1, CYP3A4, DAB1, DAD1, DAP, DAP3, DAPK3, DARS1, DAXX, DBI, DBNDD1, DCAF12, DCAF5, DCTN2, DCXR, DDB1, DDI2, DDX18, DDX21, DDX24, DDX3X, DDX3Y, DDX41, DDX5, DDX52, DDX54, DDX56, DDX6, DECR1, DECR2, DEFB1, DENND11, DENND4C, DENND5A, DENND5B, DEPP1, DERL1, DESI1, DHCR24, DHRS3, DHX36, DIAPH1, DICER1, DIO1, DKC1, DLAT, DMAC2, DNAJB1, DNAJB2, DNAJC11, DNAJC3, DNPH1, DPH3, DPM1, DPP4, DPYS, DR1, DSP, DST, DUS1L, DUSP1, DUSP16, DUSP3, DUSP6, DYNC1H1, DYNLL1, DYNLL2, DYNLRB1, DYNLT1, DYNLT3, DYRK4, EBP, ECH1, ECHDC1, ECHDC2, ECHDC3, ECHS1, ECI1, ECI2, ECPAS, ECSIT, EEF1D, EFCAB14, EFR3A, EGLN1, EGR1, EHBP1, EHD1, EHHADH, EI24, EIF1, EIF2AK1, EIF2B2, EIF2B4, EIF2S1, EIF3A, EIF3G, EIF3H, EIF3I, EIF3J, EIF3K, EIF4A3, EIF4EBP2, EIF4G1, EIF4G2, EIF4H, EIF5, EIF5B, EIF6, ELAVL1, ELL2, ELOA, ELOB, ELOVL5, EMC3, EMG1, ENO1, ENSA, ENTPD5, ENTR1, EP300, EPAS1, EPB41L5, EPDR1, EPRS1, EPS8, ERBIN, ERGIC1, ERLIN1, ERP29, ERRFI1, ETF1, ETFA, ETNPPL, EWSR1, EXOC5, EXOC6, F10, F2, F9, FABP1, FADD, FADS1, FAF2, FAHD1, FAM107B, FAM114A1, FAM168B, FAM177A1, FAM50B, FAM8A1, FARP1, FASTKD5, FAT1, FBXL4, FBXO28, FBXO6, FBXW2, FBXW5, FECH, FEM1C, FERMT2, FGA, FGB, FGD4, FGG, FGGY, FGL1, FILIP1L, FIS1, FKBP4, FKBP5, FLAD1, FLII, FLOT1, FLRT3, FLVCR1, FNBP1L, FNDC3B, FNDC4, FNIP1, FNIP2, FOS, FOXP1, FTCD, FTH1, FTL, FTSJ3, FUBP1, FUCA2, FUOM, FXR1, FYCO1, FYRD1, G3BP1, G3BP2, GABARAPL1, GABARAPL2, GADD45A, GADD45B, GAK, GALK1, GALNT2, GALT, GAMT, GAPDH, GATAD2B, GATD3, GATM, GBA3, GC, GCC2, GCLC, GCLM, GDE1, GDF15, GDI2, GFM2, GGPS1, GHITM, GIGYF2, GJB1, GLO1, GLRX, GLRX2, GLRX5, GLUD1, GLUL, GLYAT, GLYR1, GMPR2, GNA13, GNAI3, GNAS, GNB1, GNG5, GNL3, GOLGA2, GOLGA3, GOLGA4, GOLGA7, GOLIM4, GOLPH3, GOPC, GORASP2, GOT1, GPAM, GPATCH4, GPD1, GPX1, GPX3, GPX4, GRB2, GRHPR, GRPEL1, GRSF1, GSK3B, GSN, GSPT1, GSTA2, GSTK1, GSTZ1, GTF2F1, GTF3A, GTF3C5, GTPBP4, GUCD1, GUK1, GXYLT1, H1-0, H1-2, H2AC6, H2AJ, H2AZ2, H3-3B, H6PD, HAAO, HABP2, HACD2, HACL1, HADHA, HADHB, HAGH, HAL, HAO1, HAO2, HARS1, HDAC6, HDGF, HDHD3, HDLBP, HECTD1, HERPUD1, HERPUD2, HEXIM1, HGD, HIBCH, HIGD1A, HIGD2A, HINT1, HINT2, HIPK1, HIPK2, HIPK3, HJV, HMGCL, HMGCS1, HMGCS2, HMOX2, HNF4A, HNRNPDL, HNRNPF, HNRNPH3, HNRNPM, HNRNPU, HOOK3, HP, HP1BP3, HPD, HPS5, HPX, HRG, HS1BP3, HSBP1, HSCB, HSD17B10, HSD17B11, HSD17B12, HSD17B4, HSD17B6, HSD3B7, HSP90AA1, HSP90AB1, HSP90B1, HSPA1A, HSPA4, HSPA5, HSPA8, HSPD1, HTATIP2, HTATSF1, HTT, HUWE1, HYAL1, HYCC1, IARS1, IARS2, ICE1, ID2, IDH1, IDI1, IFIT1, IFITM3, IFRD2, IGFBP4, IL6R, IL6ST, ILF2, ILRUN, IMMT, IMP4, IMPDH2, INF2, INSIG1, INSR, INTS6, IPO5, IPO7, IRAK1, IREB2, IRF2BP2, IRGQ, ISG20, ISG20L2, IST1, ITGAV, ITIH2, ITM2B, ITPK1, ITPR2, ITPRID2, ITSN2, IWS1, JADE1, JMJD6, JMY, JUN, KANK1, KCTD20, KDELR2, KDM4A, KEAP1, KHDRBS1, KHK, KHSRP, KIAA0319L, KIAA1217, KIAA1671, KIF13B, KIF1C, KIF21A, KIF3A, KIF3B, KIF5B, KLF6, KLF9, KLHL21, KLHL42, KMT2A, KMT2C, KMT2E, KNG1, KPNA3, KPNA6, KPNB1, KRAS, KRT18, KTN1, LACTB, LAMP1, LAMP2, LAMTOR1, LAMTOR5, LANCL1, LAPTM4A, LARP1, LASP1, LDHA, LDLR, LEO1, LEPR, LEPROT, LETM1, LGALS1, LGALS4, LGR4, LHFPL2, LMAN1, LMAN2, LNPK, LONP1, LONP2, LPGAT1, LPIN2, LPP, LRG1, LRRC58, LRRC75A, LSG1, LSM10, LSM3, LSM4, LSS, LTAP1, LTBR, LURAP1L, LYAR, LYSMD3, LZTR1, MACF1, MACROH2A1, MAGI3, MALSU1, MAN1A1, MAN1A2, MAOA, MAP3K13, MAP4, MAP4K4, MAPK1, MAPK14, MAPK1IP1L, MAPKAP1, MAPKAPK2, MARF1, MARK3, MARVELD2, MAST2, MAT1A, MBD1, MBNL2, MBP, MBTPS1, MCAT, MCFD2, MDH1, MDH2, ME1, MED1, MED10, MED13L, MED29, MED8, MED9, MEPCE, MFAP3L, MFF, MFN2, MGAT4B, MGLL, MGMT, MGST1, MGST3, MICOS13, MICU1, MIEF1, MIEN1, MIMS2, MLEC, MLF2, MLH3, MLXIPL, MOCOS, MOGAT2, MON1B, MPC2, MPHOSPH8, MPP1, MPST, MPZL1, MRFAP1, MRNIP, MRPL13, MRPL16, MRPL19, MRPL22, MRPL24, MRPL27, MRPL28, MRPL34, MRPL37, MRPL4, MRPL44, MRPL51, MRPL58, MRPS10, MRPS12, MRPS18A, MRPS21, MRPS23, MRPS26, MRPS30, MRPS33, MRPS35, MRPS5, MSL1, MSMO1, MSRA, MSRB1, MSRB2, MT1G, MTA2, MTAP, MTCH1, MTCH2, MTDH, MTF1, MTFR1L, MTHFD1, MTIF2, MTIF3, MTMR6, MTOR, MTPN, MTTP, MTUS1, MVP, MXD4, MXI1, MYC, MYCBP2, MYH14, MYH9, MYL6, MYO1B, MYO1C, NAA20, NAA50, NACC2, NADK2, NAGS, NAP1L1, NAPG, NAPRT, NAV2, NAXE, NBEAL1, NCKAP1, NCOA1, NCOA2, NCOA3, NCOA4, NCOA7, NCOR1, NDFIP1, NDUFA12, NDUFA2, NDUFA8, NDUFAB1, NDUFAF3, NDUFB10, NDUFB2, NDUFB4, NDUFB6, NDUFB7, NDUFS1, NDUFS3, NDUFS4, NDUFS5, NDUFS6, NEDD4, NEDD4L, NEDD8, NEDD9, NEK6, NELFE, NFE2L1, NFKBIA, NHERF1, NIP7, NIPBL, NIPSNAP1, NMT1, NOC3L, NOL7, NOLC1, NOP10, NOP14, NOP2, NOSIP, NOTCH2, NQO2, NR0B2, NR1D2, NR1H4, NRAS, NSD1, NSD3, NSDHL, NSMF, NT5C2, NT5C3B, NUCB1, NUCLEOLIN, NUDT16, NUDT5, NUFIP2, NUPR1, OAF, OAZ1, OAZ2, OCIAD1, OCIAD2, OGFOD1, OIP5, OLA1, ONECUT2, OPA1, OPN3, OPTN, ORMDL3, OSBP, OSBPL8, OSER1, OSGIN1, OSGIN2, OTC, OTUD7B, OXA1L, P4HB, PABPC1, PABPC4, PACSIN2, PAFAH1B1, PAFAH1B2, PAH, PAIP2, PAPSS2, PARK7, PARP1, PARVA, PCBD1, PCBP1, PCCB, PCGF6, PCMT1, PCNP, PCYOX1, PCYT1A, PDCD2, PDCD6, PDE8A, PDHA1, PDHB, PDIA6, PDLIM1, PDS5A, PDXDC1, PDZD8, PEBP1, PELO, PEPD, PERP, PEX6, PFDN2, PGD, PGK1, PGLS, PGM1, PGM3, PGPEP1, PGRMC1, PGRMC2, PHACTR2, PHB1, PHB2, PHC2, PHF23, PHLDA1, PHLDB2, PHPT1, PHRF1, PHYH, PIAS1, PID1, PIK3C2A, PIK3CB, PIK3R1, PINK1, PITPNA, PJA2, PKN2, PLCE1, PLEKHB2, PLEKHJ1, PLEKHM2, PLIN2, PLK2, PLRG1, PLS3, POGK, POLB, POLDIP2, POLR2H, POLR2I, POLR2L, POMP, PON1, PON2, POP5, POR, PPA1, PPA2, PPARA, PPIB, PPIL4, PPM1G, PPP1CB, PPP1R12A, PPP1R15A, PPP1R15B, PPP1R16A, PPP1R3B, PPP1R8, PPP2CA, PPP2CB, PPP2R2A, PPP2R5C, PPP2R5E, PPP3R1, PPP4R3B, PPP6R3, PPRC1, PRDX1, PRDX3, PRDX4, PRDX5, PRDX6, PREB, PRG4, PRKAA2, PRKAR1A, PROC, PRODH2, PROX1, PRPF31, PRPF38B, PRRC1, PRXL2A, PSAP, PSAT1, PSD3, PSMA3, PSMA4, PSMA5, PSMA7, PSMB1, PSMB2, PSMB4, PSMB5, PSMB6, PSMB7, PSMB8, PSMC2, PSMC3, PSMC4, PSMC5, PSMD1, PSMD12, PSMD14, PSMD2, PSMD4, PSMD8, PSME4, PSMF1, PSMG1, PTER, PTGR1, PTK2, PTP4A1, PTP4A2, PTPN11, PTPRA, PTS, PTTG1IP, PUF60, PUM2, PUS3, PXDC1, PYGL, PYROXD1, PYURF, QDPR, QKI, QPRT, RAB10, RAB11FIP1, RAB14, RAB18, RAB1A, RAB22A, RAB32, RAB3B, RAB3GAP1, RAB5A, RAB8A, RAB8B, RABL3, RACK1, RAD21, RAD50, RAF1, RAI14, RALBP1, RALGPS2, RANBP2, RAP1A, RAP1GDS1, RAP2A, RAP2B, RAPGEF2, RAPH1, RASGEF1B, RASSF1, RASSF4, RB1CC1, RBCK1, RBM25, RBM27, RBM3, RBM47, RBM6, RBP4, RBP5, RC3H1, RC3H2, RCAN1, RCL1, RDX, REEP5, REPIN1, REST, RETSAT, REXO2, RFC1, RFFL, RGS14, RHOA, RHOB, RHOC, RHOD, RHOU, RIC8A, RIDA, RIF1, RITA1, RLIM, RMDN3, RND3, RNF10, RNF11, RNF115, RNF141, RNF144B, RNF152, RNF19A, RNMT, RNPEPL1, ROCK2, RORA, RP1, RPL11, RPL18, RPL19, RPL30, RPL31, RPL35, RPL35A, RPL36, RPL37A, RPL8, RPLP1, RPLP2, RPN2, RPP25L, RPS11, RPS13, RPS14, RPS16, RPS19, RPS19BP1, RPS24, RPS3, RPS4X, RPS4Y1, RPS5, RPS6, RPS6KA3, RPSA, RRAGC, RRAGD, RRBP1, RTCB, RTKN, RTN4, RTRAF, RXRA, RYBP, S100A10, S100A16, SACK1G, SAE1, SAFB, SAMD4A, SAMM50, SAP18, SAR1A, SAR1B, SARAF, SAT1, SAT2, SBNO1, SCAF11, SCAF4, SCAND1, SCCPDH, SCOC, SCP2, SDC2, SDC4, SDHA, SDHB, SEC13, SEC16A, SEC22B, SEC31A, SECISBP2L, SELENOK, SELENOP, SELENOS, SENP5, SENP6, SEPHS2, SERF2, SERINC1, SERINC2, SERP1, SERPINA10, SERPINB1, SERPINC1, SERPINF2, SERPING1, SESTD1, SETD2, SETD3, SETD6, SETD7, SETX, SF3B1, SF3B5, SF3B6, SFMBT1, SFSWAP, SFXN1, SFXN5, SGK2, SH3BGRL3, SH3BP4, SH3D19, SH3GLB1, SHFL, SHMT1, SHOC2, SHROOM1, SHTN1, SIGIRR, SIGMAR1, SIKE1, SKP1, SLAIN2, SLC17A4, SLC20A1, SLC20A2, SLC22A1, SLC25A1, SLC25A10, SLC25A11, SLC25A13, SLC25A3, SLC25A46, SLC25A6, SLC2A2, SLC2A4RG, SLC31A2, SLC35A4, SLC35C1, SLC35D2, SLC35F6, SLC38A1, SLC38A2, SLC39A14, SLC39A9, SLC3A2, SLC40A1, SLC41A2, SLCO1B1, SLK, SLMAP, SLPI, SMARCA1, SMARCD2, SMG7, SMIM12, SMIM14, SMIM26, SNAP29, SND1, SNRK, SNRNP200, SNRPC, SNRPD3, SNTB1, SNU13, SNW1, SNX12, SNX2, SNX3, SOD1, SOD2, SON, SORBS1, SORBS2, SOWAHC, SOX6, SP1, SPAG9, SPATS2L, SPCS1, SPR, SPRYD4, SPTBN1, SPTSSA, SQSTM1, SRA1, SRF, SRP14, SRP54, SRPRA, SRPRB, SRSF5, ST3GAL1, ST6GAL1, STAMBP, STARD7, STK25, STK38, STK4, STOM, STOML2, STRAP, STUB1, SUB1, SUCLG1, SUCO, SUDS3, SUGT1, SULT2A1, SUN2, SUPT16H, SURF1, SURF6, SUSD3, SYAP1, SYS1, SZRD1, TAB2, TAB3, TACC2, TAF10, TAF12, TAF13, TAF6, TAF7, TALDO1, TANK, TAOK1, TARDBP, TARS1, TASOR, TAT, TBC1D1, TBC1D16, TBC1D20, TBC1D22A, TBC1D9B, TBCB, TBL1X, TBL1XR1, TBX15, TCAIM, TCEA3, TCP1, TDO2, TERF2, TF, TFDP2, TFG, TGFBR2, TGM2, TGOLN2, THRAP3, THRB, THRSP, THUMPD1, TIMM13, TIMM17A, TIMMDC1, TIMP3, TIPE1, TJP2, TKFC, TKT, TLK1, TM4SF4, TM4SF5, TM7SF2, TM9SF3, TMBIM6, TMCO1, TMED10, TMED9, TMEM123, TMEM139, TMEM140, TMEM14C, TMEM176A, TMEM176B, TMEM205, TMEM223, TMEM245, TMEM259, TMEM33, TMEM37, TMEM59, TMF1, TMT1A, TMT1B, TMX2, TNFAIP1, TNFRSF12A, TNFRSF1A, TNIP1, TNKS2, TNPO3, TNRC6B, TOM1L1, TOMM34, TOMM40L, TOMM70, TOR1AIP2, TP53BP2, TP53I3, TP53INP1, TPD52L2, TPI1, TPM1, TPR, TPRG1L, TPT1, TRAK2, TRAM1, TRAPPC3, TRIAP1, TRIB1, TRIM14, TRIM24, TRIM25, TRIM26, TRIM27, TRIM33, TRIM44, TRIP11, TRIP12, TRIP6, TRNP1, TSC22D1, TSC22D2, TSG101, TSHZ2, TSKU, TSLIG3A, TSNAX, TSPAN4, TSPAN6, TSPO, TSR1, TST, TTC1, TTC17, TTC23, TTC38, TTC39C, TTL, TTLL12, TTPA, TTPAL, TTR, TUBA1C, TUBA4A, TUBB4B, TUBGCP2, TUFM, TUG1, TULP4, TUSC2, TUT1, TUT7, TXLNA, TXN, TXN2, TXNDC17, TXNDC9, TXNRD1, UAP1, UBA1, UBA5, UBA52, UBALD2, UBC, UBE2A, UBE2D2, UBE2G2, UBE2H, UBE2J1, UBE2K, UBE2N, UBE2Q1, UBE2R2, UBE2V2, UBE3A, UBE3B, UBP1, UBQLN1, UBR5, UBTF, UBXN4, UBXN6, UFC1, UFL1, UGP2, UGT2B15, UGT2B4, UGT2B7, UHMK1, UPB1, UPF1, UQCC2, UQCC3, UQCR10, UQCR11, UQCRB, UQCRC1, UQCRC2, UQCRH, UQCRQ, URGCP, UROD, USF3, USO1, USP12, USP14, USP16, USP22, USP36, USP38, USP4, USP40, USP47, USP53, USP7, USP9X, UTP3, UXT, VAMP3, VAMP5, VAMP7, VAMP8, VAPB, VAT1, VCL, VCP, VDAC1, VEZF1, VKORC1, VNN1, VPS25, VPS26A, VPS26C, VPS28, VPS53, VSIG10, VTA1, VTI1B, WAPL, WASF2, WASHC4, WASL, WBP2, WDFY1, WDR13, WDR26, WDR43, WDR45B, WDR6, WDR82, WEE1, WNK1, XBP1, XPC, XPO1, XRCC5, YARS1, YIPF5, YTHDC2, YTHDF3, YWHAB, YWHAE, YY1, ZBTB10, ZBTB38, ZBTB43, ZBTB44, ZC3H7A, ZCCHC17, ZCRB1, ZDHHC3, ZDHHC4, ZFC3H1, ZFP36L1, ZFR, ZHX1, ZKSCAN1, ZMAT3, ZMYM2, ZNF106, ZNF121, ZNF148, ZNF24, ZNF260, ZNF274, ZNF281, ZNF451, ZNF480, ZNF544, ZNF622, ZNF644, ZNF652, ZNF770, ZPR1, ZRANB2
Column: NIHMS2083125-supplement-Table_S5.xls-Infected_vs_NonInfected_d11-Gene

Paper: PMC12285726 (part 6 of 6)
